Paper: PMC10824955
Gene lists read by software from the paper's tables and supplementary files (Rummagene). Names were converted to human gene symbols, whatever the organism studied; row order is not kept.

Column: fimmu-14-1274378.nxml-Table_1-Unnamed_0
Genes (9): TNF, S100A9, CCL5, CCL2, CCL4, CCL3, IL6, B2M, S100A8
